Paper: PMC8438179 (part 2 of 2)
Gene lists read by software from the paper's tables and supplementary files (Rummagene). Names were converted to human gene symbols, whatever the organism studied; row order is not kept.

Column: DataSheet2.xlsx-Nar_Up_NeuroCoV_vs_IIH_DcMeta-Unnamed_1
Caption: Click here for additional data file
Genes (33): ATP1B1, BACH1, BTG1, CITED2, COL9A2, CPVL, DMTF1, DUSP6, FILIP1L, H1-2, H3-3B, HDAC9, HERC5, IER3, IER5, JMJD1C, JUND, KLF9, NFKB1, NFKBIA, NRIP1, ODC1, PECAM1, PLAU, PPP1R10, RGS2, RIOK3, SREK1, STK38L, TOPBP1, TXNIP, UVRAG, ZFP36

Column: Table2.xlsx-Upstream_Genes_Activated_TcMeta-Upstream_regulator_genes_activated_in_Neuro-COVID_vs_IIH_-_TcMeta
Caption: Click here for additional data file
Genes (165): AAAS, ADRA2A, ADRA2C, ADRB2, ARHGEF4, ARRB1, ASAH1, ATRX, BECN1, C1D, CAPN1, CBL, CCDC22, CDC37, CDKN2A, CHMP2B, CHMP4A, CHMP4B, CHMP4C, CHMP6, CHMP7, CLIP3, COMMD1, COMMD10, COMMD2, COMMD3, COMMD4, COMMD5, COMMD6, COMMD7, COMMD8, COMMD9, CUL2, CUL7, CUL9, CXCR2, DCUN1D1, DCUN1D2, DCUN1D4, DCUN1D5, DIS3, EGF, EGFR, EIF5, ELL, ELOB, ELOC, EP300, EXOSC10, GATA1, GATA2, GNB1, GNGT1, GPSM1, GPSM2, GPSM3, GRK4, GRP, HIF1A, HOXA7, HRAS, HSP90AA1, IL1A, IL2, IL3, IQGAP1, JDP2, MAFF, MAFG, MAFK, MAPK14, MDM2, MDM4, MPHOSPH6, MTREX, NDC1, NEDD8, NLK, NOX4, NUP107, NUP133, NUP153, NUP155, NUP160, NUP188, NUP205, NUP210, NUP214, NUP35, NUP37, NUP42, NUP43, NUP50, NUP54, NUP85, NUP88, NUP93, OBSL1, PCP2, PIK3C3, PIK3R4, PML, POM121, POM121C, PREX1, PRKACB, PRKACG, PRKAR1A, PRKAR1B, PRKAR2A, PRKAR2B, PRKCA, PTGER1, PTH, PTPRK, RAE1, RANBP2, RBX1, RCHY1, RGS1, RGS10, RGS11, RGS12, RGS13, RGS14, RGS16, RGS18, RGS19, RGS20, RGS21, RGS22, RGS4, RGS5, RGS6, RGS7, RGS8, RGS9, RGSL1, SMAD2, SMAD3, SMAD4, SRSF10, STAM, STAM2, STAMBP, STAT3, STAT4, TBXA2R, TFAP2B, TPR, UBXN7, USP1, UVRAG, VAV1, VAV2, VAV3, VHL, WDR48, WNK1, WNK2, WNK3, WNK4, WWTR1, YY2, ZEB1

Column: Table2.xlsx-Upstream_Genes_Activated_DCMeta-Upstream_regulator_genes_activated_in_Neuro-COVID_vs_IIH_-_DCMeta
Caption: Click here for additional data file
Genes (75): ADRA2A, ADRA2C, ADRB2, AGTR1, ALB, ARRB1, ATF3, BECN1, CAPN1, CCNH, CDK7, CHMP2B, CHMP4A, CHMP4B, CHMP4C, CHMP6, CHMP7, EIF5, GNB1, GNGT1, GPSM1, GPSM2, GPSM3, GRK4, HBZ, IL1A, IL1B, IRF5, IRF9, JDP2, LCK, MNAT1, MSTN, PCP2, PIK3C3, PIK3R4, PRKACB, PRKACG, PRKAR1A, PRKAR1B, PRKAR2A, PRKAR2B, PRKCA, PRKCQ, PTGER1, PTH, PTPRC, PTPRJ, RGS1, RGS10, RGS11, RGS12, RGS13, RGS14, RGS16, RGS18, RGS19, RGS20, RGS21, RGS22, RGS4, RGS5, RGS6, RGS7, RGS8, RGS9, RGSL1, SRSF10, STAT2, STAT3, TBXA2R, UVRAG, WWTR1, YY1, ZC3H12A

Column: Table2.xlsx-Upstream_Genes_Activated_monoMe-Upstream_regulator_genes_activated_in_Neuro-COVID_vs_IIH_-_monoMeta
Caption: Click here for additional data file
Genes (220): ACKR3, ADORA1, ADORA2A, ADORA2B, ADRA2A, ADRA2C, ADRB2, AFP, AGTR1, AGTR2, AHR, ALB, ANGPTL2, ANGPTL4, ARRB1, ARTN, ATP5PF, ATRX, BAG3, BCL2A1, BCL6, BDNF, BECN1, BEX2, BMP2, CALCA, CAPN1, CBFB, CCN3, CCN5, CCNH, CD164, CD40LG, CDK7, CEBPD, CHMP2B, CHMP4A, CHMP4B, CHMP4C, CHMP6, CHMP7, CIITA, CLU, CREB1, CRP, CSF3, CTF1, CXCL12, DEFB103A, DEFB103B, DUSP1, EDN1, EGF, EGFR, ELANE, ELAVL1, EPO, ERBB2, ERP29, ESR1, ETV4, FAM20A, FAM20C, FGF1, FGF13, FGF2, FGF9, FGFR1, FGFR3, FOXC2, FOXD3, FOXP3, FZD9, GATA1, GATA2, GDF2, GDF9, GLI1, GLI2, GNAI2, GNAI3, GNAO1, GNAZ, GNB1, GNGT1, GPSM1, GPSM2, GPSM3, GRK2, GRK4, HEBP1, HGF, HMGB1, HOXA9, HTATIP2, ICAM1, IFITM3, IFNA1, IFNB1, IFNG, IGF1, IL10, IL13, IL17A, IL1A, IL1B, IL3, IL4, IL6, INS, IRF1, IRF3, IRF5, JDP2, JUN, KLF13, LCK, LGALS3, LPAR2, LRP6, MAF, MAFF, MAFG, MAFK, MAPKAPK2, MAPKAPK3, MAPKAPK5, MET, MMP10, MNAT1, MSTN, NGF, NOTCH1, NRF1, NTN1, PATZ1, PAX3, PCP2, PDGFD, PEBP1, PIK3C3, PIK3R4, PIM1, PLG, PODXL, PPARA, PPARG, PRKACB, PRKACG, PRKAR1A, PRKAR1B, PRKAR2A, PRKAR2B, PRKCA, PRKCD, PRMT1, PSIP1, PTAFR, PTEN, PTGER1, PTGER2, PTGER4, PTGS2, PTH, PTPRC, PTPRJ, RAPGEF3, RAPGEF4, RETN, RGS1, RGS10, RGS11, RGS12, RGS13, RGS14, RGS16, RGS18, RGS19, RGS20, RGS21, RGS22, RGS4, RGS5, RGS6, RGS7, RGS8, RGS9, RGSL1, RUNX3, S100B, SFRP5, SHARPIN, SLC9A1, SMAD3, SNAI1, SOX9, SP7, SPHK2, STAT3, STAT6, TBXA2R, TGFB1, TGFB2, TLR3, TLR4, TM4SF4, TMIGD3, TNF, TNFSF11, TNFSF12, USF2, UVRAG, VEGFC, VHL, VIP, WNT5A, WWTR1, XPO1, YY1, ZEB1

Column: DataSheet1.xlsx-Campto_CoV_NHBE_vs_Mock_NHBE-Unnamed_1
Caption: Click here for additional data file
Genes (152): ADK, ADO, AHNAK, AKR1C1, AKR1C2, ALCAM, ALDH1A1, ALDH1A3, ANXA11, ANXA3, ANXA7, APLP2, APOD, ARHGAP29, ARPC1A, ASPH, ATF3, BAMBI, BCAR3, BEX4, BMAL2, BNIP3, BNIP3L, BTG3, CADM1, CAPN2, CASP10, CAV2, CCNB2, CD24, CD74, CDC20, CDKN3, CENPF, CLTC, COL6A2, CSE1L, CTTN, CXADR, DCAF6, DLGAP5, DPH2, DSP, DUSP1, DUSP4, DYRK3, ECD, EPRS1, FAM53C, FASTKD5, FBN2, FHL2, FN1, FSTL1, GADD45A, GADD45B, GALNT7, GDI2, GLRX, GMDS, GTF2B, H1-2, H2BC5, H3C10, HMGA1, HNRNPA2B1, HPRT1, HSPA2, HSPA8, HSPD1, IGF2BP3, IGFBP6, ISG15, ITGA6, KLHL7, KRT19, LGALS1, LIMA1, LPAR1, LPAR6, LPXN, MAFB, MAPKAPK2, MBNL1, ME1, MELK, MGLL, MGST3, MKI67, MNAT1, MYOF, NEU1, NFIB, NR2F2, NRIP1, NRP1, NUCKS1, NUP43, OLA1, PCBD1, PCDH7, PCOLCE2, PDGFC, PEG3, PFKP, PFN2, PLK1, PLK2, PMAIP1, POPDC3, PPA2, PPARG, PSMG1, RDX, RHOB, RHOBTB3, RPAP3, RPS11, RRAGA, RSAD2, RSL1D1, S100A10, S100A8, SCAND1, SDC3, SEPHS2, SLC7A11, SMARCC1, SMG8, SMURF2, SMYD2, SORL1, SPARC, SRPX, STK39, TACSTD2, TBC1D8, TCF7L2, TGFBR2, THYN1, TMEM135, TMEM47, TOP2A, TPP1, TSPAN7, UAP1, UBE3C, UTP14A, WSB1, WWTR1, ZDHHC11, ZNF512B

Column: DataSheet1.xlsx-Campto_Down_CoV_NHBEvsMock_NHBE-Unnamed_1
Caption: Click here for additional data file
Genes (107): ADK, AHNAK, AKR1C1, AKR1C2, ALCAM, ALDH1A1, ALDH1A3, ANXA11, ANXA3, ANXA7, APLP2, APOD, ARHGAP29, ARPC1A, ASPH, BCAR3, BMAL2, BNIP3, BNIP3L, CAPN2, CAV2, CCNB2, CDC20, CDKN3, CENPF, CLTC, COL6A2, CSE1L, CTTN, DCAF6, DLGAP5, DUSP4, ECD, EPRS1, FBN2, FHL2, FN1, FSTL1, GALNT7, GDI2, GLRX, GMDS, HMGA1, HNRNPA2B1, HPRT1, HSPA8, HSPD1, IGF2BP3, IGFBP6, ITGA6, KLHL7, KRT19, LGALS1, LIMA1, LPAR1, LPXN, MAPKAPK2, MBNL1, ME1, MELK, MGLL, MGST3, MKI67, MNAT1, MYOF, NFIB, NR2F2, NRIP1, NRP1, NUCKS1, NUP43, OLA1, PCBD1, PCOLCE2, PDGFC, PFKP, PFN2, PLK1, POPDC3, PPA2, PPARG, PSMG1, RDX, RHOBTB3, RPAP3, RPS11, S100A10, SLC7A11, SMARCC1, SMURF2, SMYD2, SORL1, SPARC, SRPX, STK39, TACSTD2, TBC1D8, TCF7L2, TGFBR2, THYN1, TMEM135, TMEM47, TOP2A, UAP1, UBE3C, WSB1, WWTR1

Column: DataSheet1.xlsx-Campto_Up_CoV_NHBE_vs_Mock_NHBE-Unnamed_1
Caption: Click here for additional data file
Genes (44): ATF3, BAMBI, BEX4, BTG3, CADM1, CASP10, CD24, CD74, CXADR, DPH2, DSP, DUSP1, DYRK3, FAM53C, FASTKD5, GADD45A, GADD45B, GTF2B, H1-2, H2BC5, H3C10, HSPA2, ISG15, LPAR6, MAFB, NEU1, PCDH7, PEG3, PLK2, PMAIP1, RHOB, RRAGA, RSAD2, RSL1D1, S100A8, SCAND1, SDC3, SEPHS2, SMG8, TPP1, TSPAN7, UTP14A, ZDHHC11, ZNF512B

Column: DataSheet1.xlsx-Importazole_CoV_NHBE_vs_Mock_NH-Unnamed_1
Caption: Click here for additional data file
Genes (347): ACAT1, ACOT7, ADD3, ADI1, ADK, ADM, AHNAK, AKAP7, AKR1C3, ALCAM, ALDH1A1, ALDH1A3, ALDOA, ALOX5AP, AMD1, AMFR, ANKRD10, ANP32E, ANXA1, ANXA3, ANXA6, ANXA7, APOD, ARL4C, ARL6IP1, ARL6IP5, ARMCX1, ARNT2, ARPC1A, ARPC1B, ASPH, ASS1, ATF1, ATF3, ATP1B1, BAZ1A, BCLAF1, BEX4, BLMH, BNIP3, BNIP3L, BTG2, BTG3, CAPG, CAPNS1, CASP1, CAV2, CBFB, CBR3, CCNA2, CCND1, CD40, CD58, CD59, CDC123, CDC42EP3, CDH19, CDH2, CDKN1A, CDKN3, CENPA, CENPF, CEP170, CHAC1, CHPT1, CHST11, CHSY1, CIRBP, CIT, CLEC2B, CLTC, CMTM6, COL4A1, COL4A2, COL9A2, CPE, CRABP2, CRTAP, CSGALNACT1, CST3, CTNND1, CTSC, CXADR, CXCL1, CXCL14, CYBA, DAG1, DCPS, DCXR, DDIT4, DDX10, DIPK1A, DKK1, DLGAP5, DMAC2L, DNAJB2, DNMT3A, DUSP11, DYNC1H1, DYRK3, ECI2, EDN1, EFCAB11, ELK3, EPAS1, EPB41L2, ERBB3, ETV1, EXPH5, EXT1, FABP5, FGFR2, FHL1, FKBP4, FOLR1, FSTL1, FUT1, FZD1, G6PC3, GADD45A, GALNT7, GAS6, GATA6, GBP1, GBP2, GDI2, GJA1, GLB1, GMDS, GPATCH8, GPD1L, GTF2H5, H1-2, H2AC6, H2BC21, H2BC5, HIGD1A, HLTF, HMGA2, HNRNPA2B1, HNRNPD, HSD17B4, HSP90AA1, HSPA13, HSPA6, HSPA8, IDO1, IER5, IFNAR1, IGF1R, IGFBP3, IGFBP4, IL6ST, IMPDH2, INPP4B, INPP5F, IPO13, IRF6, IRF9, ISOC1, ISYNA1, ITGA6, ITGB5, JAG1, JAK1, JARID2, KCNJ2, KIF14, KIF15, KIF20A, LAMA4, LAMB1, LAMC1, LAMP3, LANCL1, LBR, LDOC1, LEF1, LGALS1, LGALS3BP, LPAR6, LSM3, LYPLA1, MAGED1, MBNL1, MCAM, ME1, MEGF9, MEIS2, MELK, MEST, MICAL2, MKI67, MNAT1, MOK, MOSPD1, MYO1B, MYOF, NCAPG2, NET1, NIT2, NLRP2, NME4, NNT, NOTCH2, NPC2, NQO1, NR2F2, NT5E, NUCKS1, NUP85, NUPR1, NVL, NXN, ORC1, OSBPL8, OXCT1, PAM, PAN2, PBK, PCM1, PCOLCE2, PEA15, PEG10, PFKP, PGM1, PHLDA1, PIK3CA, PIK3R1, PLA2G4A, PLAT, PLEKHM1, PLEKHO1, PLK1, PLXNB2, PMAIP1, PMM2, POLA1, POLE2, POLR1C, PPARG, PPP3CA, PRSS23, PSCA, PTP4A3, PTPN12, PTPRK, RAD1, RAD23B, RCAN1, RCBTB2, RHOA, RHOBTB3, RNASE1, RPA3, RPS11, RSAD2, RTN2, S100A10, S100A2, S100A4, S100P, SACS, SDC1, SERPINA3, SERPINE2, SFPQ, SHB, SIRPA, SIX1, SKIC8, SKP1, SLC16A3, SLC16A7, SLC1A1, SLC25A13, SLC26A2, SLC2A5, SLC4A4, SLIRP, SLK, SMARCC1, SMC4, SNAI2, SNRPF, SNX10, SOCS2, SORD, SPARC, SPRY1, SPTBN1, SRPX, SRSF3, STMN1, STOM, STON1, STX3, SULF1, SUPV3L1, SYNM, TACC3, TAF15, TASOR, TBC1D16, TBC1D4, TBC1D5, TCN1, TFAP2A, TFF3, TFPI, TFRC, TGFBI, TGFBR2, TIAM1, TIMP4, TLE1, TMEM135, TMEM158, TMEM47, TMX4, TNC, TNFSF4, TOP2B, TPM1, TPP1, TRAPPC6A, TRIB3, TRIM13, TSPAN13, TSPAN3, TTC39A, TUBB, UAP1, UBE2E1, UBE2N, USP7, VAMP1, VEGFA, VRK1, VTCN1, WWTR1, ZFP36L2, ZMYND8, ZNF195, ZNF232, ZNF264, ZNF331

Column: DataSheet1.xlsx-Import_Down_CoV_NHBE_vs_Mock_NH-Unnamed_1
Caption: Click here for additional data file
Genes (229): ACAT1, ACOT7, ADD3, ADI1, ADK, AHNAK, AKAP7, AKR1C3, ALCAM, ALDH1A1, ALDH1A3, ALDOA, AMD1, AMFR, ANP32E, ANXA1, ANXA3, ANXA6, ANXA7, APOD, ARL6IP1, ARL6IP5, ARPC1A, ARPC1B, ASPH, ATF1, ATP1B1, BAZ1A, BCLAF1, BLMH, BNIP3, BNIP3L, CAPNS1, CAV2, CBFB, CBR3, CCNA2, CCND1, CD58, CD59, CDC123, CDH19, CDH2, CDKN3, CENPA, CENPF, CEP170, CHPT1, CHST11, CHSY1, CIRBP, CIT, CLTC, CMTM6, COL4A1, COL4A2, CRTAP, CSGALNACT1, CST3, CTSC, CXCL1, CXCL14, CYBA, DAG1, DCPS, DCXR, DDIT4, DDX10, DKK1, DLGAP5, DMAC2L, DYNC1H1, ECI2, EFCAB11, ELK3, EPB41L2, ERBB3, ETV1, FABP5, FOLR1, FSTL1, G6PC3, GALNT7, GDI2, GLB1, GMDS, GPATCH8, GPD1L, GTF2H5, HIGD1A, HLTF, HMGA2, HNRNPA2B1, HNRNPD, HSD17B4, HSP90AA1, HSPA8, IGF1R, IGFBP3, IGFBP4, IL6ST, IMPDH2, INPP4B, INPP5F, ITGA6, ITGB5, JAK1, JARID2, KIF14, KIF15, KIF20A, LAMA4, LAMB1, LAMC1, LANCL1, LBR, LEF1, LGALS1, LGALS3BP, LSM3, LYPLA1, MAGED1, MBNL1, MCAM, ME1, MEGF9, MELK, MKI67, MNAT1, MOK, MYOF, NCAPG2, NET1, NIT2, NME4, NNT, NOTCH2, NPC2, NQO1, NR2F2, NUCKS1, NUP85, OSBPL8, OXCT1, PAM, PAN2, PBK, PCM1, PCOLCE2, PFKP, PGM1, PHLDA1, PIK3R1, PLAT, PLK1, POLA1, POLE2, PPARG, PPP3CA, PRSS23, PSCA, PTPN12, RAD23B, RCAN1, RHOA, RHOBTB3, RPA3, RPS11, S100A10, S100A2, S100A4, S100P, SACS, SERPINA3, SERPINE2, SFPQ, SIX1, SKIC8, SKP1, SLC16A3, SLC16A7, SLC1A1, SLC25A13, SLC26A2, SLC4A4, SLIRP, SLK, SMARCC1, SMC4, SNRPF, SNX10, SORD, SPARC, SPTBN1, SRPX, SRSF3, STMN1, STOM, SYNM, TACC3, TAF15, TASOR, TBC1D16, TBC1D4, TBC1D5, TCN1, TFF3, TFPI, TGFBI, TGFBR2, TIAM1, TIMP4, TLE1, TMEM135, TMEM47, TMX4, TNC, TOP2B, TPM1, TSPAN13, TSPAN3, TUBB, UAP1, UBE2E1, UBE2N, USP7, VRK1, WWTR1, ZMYND8

Column: DataSheet1.xlsx-Import_Up_CoV_NHBE_vs_Mock_NHBE-Unnamed_1
Caption: Click here for additional data file
Genes (117): ALOX5AP, ANKRD10, ARL4C, ARMCX1, ARNT2, ASS1, ATF3, BEX4, BTG2, BTG3, CAPG, CASP1, CD40, CDC42EP3, CDKN1A, CHAC1, CLEC2B, COL9A2, CPE, CRABP2, CTNND1, CXADR, DIPK1A, DNAJB2, DNMT3A, DUSP11, DYRK3, EDN1, EPAS1, EXPH5, EXT1, FGFR2, FHL1, FKBP4, FUT1, FZD1, GADD45A, GAS6, GATA6, GBP1, GBP2, GJA1, H1-2, H2AC6, H2BC21, H2BC5, HSPA13, HSPA6, IDO1, IER5, IFNAR1, IPO13, IRF6, IRF9, ISOC1, ISYNA1, JAG1, KCNJ2, LAMP3, LDOC1, LPAR6, MEIS2, MEST, MICAL2, MOSPD1, MYO1B, NLRP2, NT5E, NUPR1, NVL, NXN, ORC1, PEA15, PEG10, PIK3CA, PLA2G4A, PLEKHM1, PLEKHO1, PLXNB2, PMAIP1, PMM2, POLR1C, PTP4A3, PTPRK, RAD1, RCBTB2, RNASE1, RSAD2, RTN2, SDC1, SHB, SIRPA, SLC2A5, SNAI2, SOCS2, SPRY1, STON1, STX3, SULF1, SUPV3L1, TFAP2A, TFRC, TMEM158, TNFSF4, TPP1, TRAPPC6A, TRIB3, TRIM13, TTC39A, VAMP1, VEGFA, VTCN1, ZFP36L2, ZNF195, ZNF232, ZNF264, ZNF331

Column: DataSheet1.xlsx-WFA_CoV-NHBE_vs_Mock_NHBE-Unnamed_1
Caption: Click here for additional data file
Genes (392): ABCC5, ABHD14A, ACACA, ACAP2, ACBD3, ACP1, ACSL3, ACTN4, ADAR, AK1, AKAP11, ALCAM, AMD1, ANPEP, ANXA3, AP2B1, APPBP2, ARFGEF1, ARFGEF2, ARFIP2, ARG2, ARHGAP29, ARID4B, ARL1, ASCC3, ASL, ASPM, ATF1, ATMIN, ATP6V1A, ATP6V1F, ATRX, AZGP1, AZIN1, B4GALT1, BCL2, BCL6, BCLAF1, BRD4, BST2, BTBD1, BUB3, C2CD2, C3, CA2, CAB39, CADM1, CAMK2N1, CBR1, CBR3, CCDC47, CCNC, CCNG1, CD36, CD9, CDC27, CDC40, CDC42BPA, CDK19, CEACAM6, CENPF, CFH, CHPT1, CHST15, CHSY1, CLCN3, CLINT1, CLTC, CLU, CMPK1, CMTM6, COG7, COL1A1, COX11, CPNE3, CRLF3, CTR9, CYB5A, CYFIP2, DAG1, DCK, DCP2, DDX3X, DDX60, DHCR24, DHX29, DIAPH2, DICER1, DKK3, DMXL1, DNAJB1, DPP8, DPY19L4, DR1, DYNLT1, ECHDC2, ECM1, EDF1, EFEMP1, EIF2AK2, EIF3A, EIF4EBP1, EIF4G2, EIF4G3, EPRS1, ERLIN2, ETNK1, FBXO21, FDX1, FGFR3, FHL2, FLOT1, FN1, FOSB, FOXJ3, FOXO3, G0S2, G3BP1, GADD45B, GALC, GAPVD1, GCC2, GNAI3, GNPTAB, GOLGA3, GOLGA4, GOLGB1, GPC1, GSTP1, HDAC1, HEATR1, HECA, HEXIM1, HIPK1, HLA-DQB1, HLTF, HMGCR, HMGCS1, HMOX1, HOMER3, HSPA13, HSPA6, HSPH1, IBTK, ICAM1, IGF1R, IGFBP7, IMPA1, INSIG1, IRX5, ITGB4, JUN, KAT6A, KCNJ2, KCNS3, KIDINS220, KIF14, KLF10, KLF4, KPNA6, KPNB1, KRAS, KRR1, KRT17, LAMA3, LANCL1, LARP4, LBR, LEPROTL1, LGMN, LIPA, LMO2, LPGAT1, LPIN2, LPP, LRBA, LTN1, LXN, LYPLA1, MACF1, MAFB, MAN1A1, MAOA, MAST4, MATR3, MBNL1, MED13, MLEC, MLF1, MLXIP, MMP1, MSLN, MSMO1, MT1F, MT1X, MTDH, MTMR4, MXI1, MYC, MYCBP2, MYH10, NAP1L1, NBN, NBR1, NCOA2, NEDD9, NEK7, NF1, NFAT5, NFKBIE, NLGN4X, NPEPPS, NQO1, NR1D2, NRIP1, NSF, NUCKS1, NUDT4, NUP62, OBSL1, OPA1, OSBPL8, OTUD4, PAFAH1B3, PALLD, PALMD, PANK3, PAPOLA, PBLD, PDLIM5, PDS5B, PDZD8, PERP, PHLDA2, PHTF2, PHYH, PIH1D1, PIK3C2B, PIK3R1, PKN2, PLEKHF2, PNISR, PPIB, PPIP5K2, PPP1CB, PPP1R12A, PRKAR1A, PRKCA, PRKDC, PSIP1, PTP4A1, PUM1, PUM2, RAB11FIP1, RAB20, RAB22A, RAB5A, RANBP2, RAPGEF2, RARRES1, RB1CC1, RCOR1, RECQL, REEP5, REST, RFK, RGS2, RGS5, RHOBTB3, RHOT1, RIOK3, RNF11, RNF6, RNMT, ROCK1, RRAGD, RRP1B, RYBP, S100A10, S100A8, S100A9, SACM1L, SACS, SAMD4A, SCAF11, SCD5, SEC22B, SEC23A, SEC23IP, SEC24A, SEC63, SEH1L, SERINC5, SERP1, SERPINA1, SERPINB9, SERPINE2, SET, SETD2, SFPQ, SHOC2, SIAH2, SKAP2, SLC25A16, SLC25A32, SLC2A1, SLC30A1, SLC37A4, SLC38A1, SLC38A2, SLC39A6, SLC5A3, SLC67A1, SLK, SMAD2, SMC4, SNX7, SORL1, SP3, SPAG9, SPINK1, SRP72, SSR4, SUB1, SUZ12, SYT1, TAB2, TASOR, TASOR2, TBC1D5, TBL1X, TBL1XR1, TCERG1, TCF4, TFF3, TFPI2, TFRC, TGFB2, THUMPD1, TIMP3, TM9SF2, TMBIM6, TMED10, TMED5, TMEM131, TMF1, TMPO, TOB1, TOMM20, TOP2A, TOP2B, TRAK2, TRIM22, TSC22D2, TSPAN13, TSPO, TSPYL1, TTC3, TWF1, TXNRD1, U2SURP, UBE2C, UBE2E1, UBE3C, UBP1, UBR5, UFL1, UGCG, UNC119B, USP1, USP22, USP34, USP7, VAPA, VEZF1, VPS13B, WASF1, WDR11, XBP1, XPO1, XPO7, YES1, YME1L1, YTHDC2, YTHDF3, YY1, ZBTB11, ZC3H11A, ZMPSTE24, ZMYM2, ZNF146, ZNF185

Column: DataSheet1.xlsx-WFA_Down_CoV_NHBE_vs_Mock_NHBE-Unnamed_1
Caption: Click here for additional data file
Genes (318): ABCC5, ACACA, ACAP2, ACBD3, ACSL3, ACTN4, ADAR, AKAP11, ALCAM, AMD1, ANXA3, AP2B1, APPBP2, ARFGEF1, ARFGEF2, ARG2, ARHGAP29, ARID4B, ARL1, ASCC3, ASPM, ATF1, ATMIN, ATP6V1A, ATRX, AZIN1, B4GALT1, BCL6, BCLAF1, BRD4, BST2, BTBD1, BUB3, C2CD2, C3, CA2, CAB39, CAMK2N1, CCDC47, CCNC, CCNG1, CD36, CDC27, CDC40, CDC42BPA, CDK19, CENPF, CFH, CHPT1, CHST15, CHSY1, CLCN3, CLINT1, CLTC, CLU, CMPK1, CMTM6, COG7, COX11, CPNE3, CRLF3, CTR9, CYFIP2, DAG1, DCK, DCP2, DDX3X, DDX60, DHCR24, DHX29, DIAPH2, DICER1, DMXL1, DNAJB1, DPP8, DPY19L4, DR1, EFEMP1, EIF2AK2, EIF3A, EIF4G2, EIF4G3, EPRS1, ERLIN2, ETNK1, FBXO21, FGFR3, FN1, FOSB, FOXJ3, FOXO3, G3BP1, GADD45B, GALC, GAPVD1, GCC2, GNAI3, GNPTAB, GOLGA3, GOLGA4, GOLGB1, HDAC1, HEATR1, HECA, HEXIM1, HIPK1, HLTF, HMGCR, HMGCS1, HMOX1, HSPA13, HSPA6, HSPH1, IBTK, ICAM1, IMPA1, INSIG1, ITGB4, JUN, KAT6A, KIDINS220, KIF14, KLF10, KLF4, KPNA6, KPNB1, KRAS, KRR1, KRT17, LAMA3, LANCL1, LARP4, LBR, LIPA, LMO2, LPGAT1, LPIN2, LPP, LRBA, LTN1, LXN, LYPLA1, MACF1, MAFB, MAN1A1, MAOA, MATR3, MBNL1, MED13, MLEC, MLF1, MLXIP, MSLN, MSMO1, MTDH, MTMR4, MXI1, MYCBP2, MYH10, NAP1L1, NBN, NBR1, NCOA2, NEDD9, NEK7, NF1, NFAT5, NFKBIE, NLGN4X, NPEPPS, NR1D2, NRIP1, NSF, NUCKS1, NUDT4, OPA1, OSBPL8, OTUD4, PALLD, PANK3, PAPOLA, PDLIM5, PDS5B, PDZD8, PHTF2, PIK3C2B, PIK3R1, PKN2, PLEKHF2, PNISR, PPIP5K2, PPP1CB, PPP1R12A, PRKAR1A, PRKCA, PRKDC, PSIP1, PTP4A1, PUM1, PUM2, RAB11FIP1, RAB22A, RAB5A, RANBP2, RAPGEF2, RARRES1, RB1CC1, RCOR1, RECQL, REEP5, REST, RFK, RGS2, RHOT1, RIOK3, RNF11, RNF6, RNMT, ROCK1, RRP1B, RYBP, SACM1L, SACS, SAMD4A, SCAF11, SEC23A, SEC23IP, SEC24A, SEC63, SEH1L, SERINC5, SERP1, SERPINB9, SERPINE2, SET, SETD2, SFPQ, SHOC2, SIAH2, SKAP2, SLC25A32, SLC2A1, SLC30A1, SLC38A1, SLC38A2, SLC39A6, SLC5A3, SLK, SMAD2, SMC4, SORL1, SP3, SPAG9, SRP72, SUB1, SUZ12, SYT1, TAB2, TASOR, TASOR2, TBC1D5, TBL1X, TBL1XR1, TCERG1, TCF4, TFRC, TGFB2, THUMPD1, TIMP3, TM9SF2, TMBIM6, TMED10, TMED5, TMEM131, TMF1, TMPO, TOB1, TOMM20, TOP2A, TOP2B, TRAK2, TRIM22, TSC22D2, TSPAN13, TSPYL1, TTC3, TWF1, TXNRD1, U2SURP, UBE2E1, UBE3C, UBP1, UBR5, UFL1, UGCG, UNC119B, USP1, USP22, USP34, USP7, VAPA, VEZF1, VPS13B, WASF1, WDR11, XPO1, XPO7, YES1, YME1L1, YTHDC2, YTHDF3, YY1, ZBTB11, ZC3H11A, ZMPSTE24, ZMYM2, ZNF146, ZNF185

Column: DataSheet1.xlsx-WFA_Up_CoV_NHBE_vs_Mock_NHBE-Unnamed_1
Caption: Click here for additional data file
Genes (74): ABHD14A, ACP1, AK1, ANPEP, ARFIP2, ASL, ATP6V1F, AZGP1, BCL2, CADM1, CBR1, CBR3, CD9, CEACAM6, COL1A1, CYB5A, DKK3, DYNLT1, ECHDC2, ECM1, EDF1, EIF4EBP1, FDX1, FHL2, FLOT1, G0S2, GPC1, GSTP1, HLA-DQB1, HOMER3, IGF1R, IGFBP7, IRX5, KCNJ2, KCNS3, LEPROTL1, LGMN, MAST4, MMP1, MT1F, MT1X, MYC, NQO1, NUP62, OBSL1, PAFAH1B3, PALMD, PBLD, PERP, PHLDA2, PHYH, PIH1D1, PPIB, RAB20, RGS5, RHOBTB3, RRAGD, S100A10, S100A8, S100A9, SCD5, SEC22B, SERPINA1, SLC25A16, SLC37A4, SLC67A1, SNX7, SPINK1, SSR4, TFF3, TFPI2, TSPO, UBE2C, XBP1
